Source: Rummagene, which extracts columns of genes from supplementary tables. Genes are given as human symbols even where the study used another organism, and not in the table's order.

Genes (8): MIS18A, PLEKHM1, NDUFB4, CD80, NDUFA6, NDUFA2, ENPP3, MRAP
Column: 44263_2025_139_MOESM8_ESM.docx-1-Form_B

Paper: PMC12042518
